Paper: PMC6930919
Source: Rummagene, which extracts columns of genes from supplementary tables. Genes are given as human symbols even where the study used another organism, and not in the table's order.

Column: Table_1.XLSX-red_module-genes
Caption: red module, this study applied the R package “clusterProfiler” for GO and KEGG analyses (**Supplementary Data Sheet 1**)  Genes of red module  Click here for additional data file
Genes (228): AASS, ABAT, ABCC2, ABHD12B, ACAT2, ACER2, ACVR1C, ADAM21, ADCY7, ADGRF4, ADGRG6, ADGRL2, ADTRP, AHNAK2, ANKRD33B, ANO1, ARG2, ARL2BP, ARSJ, ASAH2, ASAP2, BMP2, BRICD5, C1QL3, C1orf226, CASTOR2, CAV1, CCDC169, CCDC87, CCNE2, CCNK, CELSR3, CFAP44, CLCA2, CLDN1, CLDN16, CLDN24, CMTM1, CNTN1, COL17A1, COL4A6, CRYBG3, CTNNAL1, CYP26B1, CYP51A1, DSG2, DYNC2H1, E2F7, EBLN2, EGFR, EML5, EML6, ENTPD3, EPB41L1, EPHA4, ERV3-1, ERVMER34-1, ERVW-1, F3, FAM167A, FAM169A, FAT1, FAT2, FBN2, FER1L6, FERMT1, FEZ1, FGF11, FOXQ1, FRRS1, GALNT4, GCLC, GJA3, GLUD2, GPR37, GPR75, GRIP1, GTF2I, HAS3, HCAR2, HCAR3, HLTF, HMGA2, HOXA5, HOXA6, HOXD12, HSPA2, HSPG2, HTR1D, IGF2BP2, IGF2BP3, IPPK, ITGA2, ITGA6, ITGB1, ITIH6, KLF8, KLHL11, KLHL13, KRT71, LAMA3, LAMC2, LNX1, LPAR3, LPCAT3, LRP12, LRRC8E, MALL, MAOA, MBOAT1, MCIDAS, MFAP3, MGAT2, MICAL2, MIPOL1, MLNR, MNS1, MT-ATP8, MT-ND4L, MYLK4, NBPF26, NCEH1, NCKAP5, NCR3LG1, NFAT5, NICOL1, NIPAL1, NOMO2, NOMO3, NOS1AP, NPIPB12, NPIPB4, NPNT, NRG1, NRIP1, ONECUT1, OPN3, OR1F1, OR2A7, OSBP2, OTX1, P2RY2, P3H2, PCDHGA1, PCDHGA4, PCDHGA8, PCDHGB1, PCDHGB2, PCDHGB3, PCDHGC3, PCDHGC4, PCDHGC5, PCSK6, PCSK9, PDZD2, PER3, PHEX, PITX2, PKP2, PLA2G4A, PLEKHA7, PLEKHM3, PLS1, PLSCR4, POLR2J2, POMK, PPFIA1, PPP4R4, PTGS2, PTPN13, PTPRH, PTPRZ1, RAB11FIP1, RAB23, RAPH1, REL, RELL1, RHOF, RHPN2, RNF169, RP1L1, SACK1B, SASH1, SCD, SEC24C, SESN3, SH2D4B, SH3TC2, SHPRH, SHROOM3, SLC10A6, SLC16A7, SLC2A12, SLC44A5, SLC52A3, SLC6A15, SLC9A3, SMC4, SPART, SPATA46, SPIN4, SPMAP2L, SRXN1, STOX2, SYCE1L, TC2N, TENM2, TFCP2L1, THSD4, TNS4, TPPP, TSTD2, TXNDC5, TXNRD1, U2AF1, ULBP3, USP34, USP37, VWA2, WNT9A, ZBED6, ZDBF2, ZNF117, ZNF699, ZNF770, ZNF860, ZNRF3, ZSCAN23
